Paper: PMC5733094
Source: Rummagene, which extracts columns of genes from supplementary tables. Genes are given as human symbols even where the study used another organism, and not in the table's order.

Column: fcell-05-00107.nxml--MERCs_main_players_gene_symbol
Caption: Although these (and others, for a detailed list please refer to Table **1**)  Overview of the main MERCs functions and actorsATP2A1HSPA5HSPA9ITPRMFN2PSEN2PTPIP51SYGMAR1VDACACAT1CAV1ERLIN 2FACL4OSBPLPEMTPTDSS1-2REEP1SERAC1STX17VAPBDNM1LFIS1FUNDC1MARCH5MFFMIEF1MIEF2PACS2AKTATG5ATG14LMTORPARK2PINK1STX17 ZFYVE1NLRP3p66ShcPMLPTENPTPIP5PYCARDRAB32TXNIPERN1SIGMAR1EIF2AK3CANXERO1A
Genes (38): ACAT1, ACSL4, AKT1, ATG14, ATG5, ATP2A1, CANX, CAV1, DNM1L, EIF2AK3, ERN1, ERO1A, FIS1, FUNDC1, HSPA5, HSPA9, MARCHF5, MFF, MFN2, MIEF1, MIEF2, MTOR, NLRP3, PACS2, PEMT, PINK1, PML, PRKN, PSEN2, PTEN, PYCARD, RAB32, REEP1, SERAC1, SIGMAR1, STX17, TXNIP, VAPB
